Gene lists read by software from the paper's tables and supplementary files (Rummagene). Names were converted to human gene symbols, whatever the organism studied; row order is not kept.

Genes (763): AAGAB, ABCA7, ABCC3, ABLIM1, ABTB2, ACP7, ACSF3, ACTB, ACTG1, ACTN4, ACTR3, ADAR, ADAT2, AFF4, AFG2B, AFG3L2, AGTRAP, AHCTF1, AHRR, AIMP1, AKAP8L, ALDH3A2, ALDOA, ALYREF, ANKLE2, ANKRD10, ANTXR2, ANXA2, AP1M2, APBB3, AQR, ARF1, ARF4, ARHGEF19, ARHGEF2, ARID4B, ARL5B, ARMC7, ARMH3, ARPC5, ARPP19, ASB7, ASNSD1, ATF4, ATF7IP, ATG16L1, ATIC, ATP2C2, ATP5F1A, ATP5F1C, ATP5MC2, ATP5MC3, ATP5MG, ATP5MJ, ATP5PF, ATP9A, ATXN7L3B, AUP1, BAG3, BAIAP2, BAK1, BANP, BARD1, BBIP1, BCAR3, BCAS3, BCL2L1, BCL2L12, BCL3, BMS1, BRD4, BRD8, BRMS1, BSG, BTBD1, BTBD2, BUB3, BUD31, BZW2, C11orf58, C19orf53, C6orf89, C8orf34, CA11, CA8, CAMK2D, CAMSAP2, CANT1, CANX, CAPN2, CAPNS1, CAPRIN1, CAPZA1, CARD8, CARS1, CBX5, CCAR2, CCDC137, CCDC57, CCDC59, CCDC90B, CCNB1, CCNJL, CCT2, CCT6A, CCT7, CD276, CD46, CD59, CD9, CDC20, CDC25B, CDC37, CDC73, CDCA2, CDIPT, CDK13, CDK18, CDK4, CEBPZ, CERS2, CFAP298, CFDP1, CFL1, CHCHD2, CHD1L, CHD2, CHORDC1, CHUK, CKAP4, CKB, CLCN3, CLN3, CLPB, CLPTM1L, CLTC, CMPK1, CNPY3, CNST, COG1, COL1A1, COMT, COPA, COPS2, CORO1C, COX7A2L, CPNE1, CPSF6, CREG1, CRKL, CRLF3, CROCC, CRTC3, CSDE1, CST6, CSTF3, CTBP2, CTDP1, CTSC, CTU2, CUEDC2, CWF19L1, CYC1, DAD1, DAZAP2, DCTD, DCTN2, DDX18, DDX21, DESI2, DHCR7, DHODH, DHX30, DHX32, DHX8, DIAPH1, DLG5, DMAC2, DNAJB12, DNAJC11, DNAJC8, DNMBP, DNMT1, DNTTIP2, DRAM1, DROSHA, DSG2, DUS2, DUSP5, DUSP6, DUT, EBNA1BP2, ECI2, EDC4, EDEM2, EEF1D, EEF1G, EGR1, EIF2AK2, EIF2B5, EIF3E, EIF3J, EIF4A2, EIF4A3, EIF4B, EIF4G2, ELAVL1, ELOVL6, ELP2, ELP6, EMC8, ENSA, ERAL1, ERCC1, ERGIC2, ERLIN1, ERRFI1, ETHE1, EWSR1, FA2H, FAAP100, FADS2, FAM114A2, FAM174B, FAM178B, FAM204A, FANCI, FARSB, FASN, FBH1, FBN2, FBXO10, FCF1, FDFT1, FDPS, FDXR, FER, FGFR2, FKBP2, FKBP5, FLII, FLYWCH1, FMO5, FNTB, FUBP1, GAA, GABRP, GALK1, GALNT10, GALNT2, GCC2, GDF15, GDI2, GDPD1, GET3, GGA3, GHITM, GLO1, GLRX5, GLUL, GLYR1, GNA13, GNAS, GNB1L, GNPAT, GOLGA3, GOT2, GRB2, GRK5, GRSF1, GSE1, GSPT1, GSTM4, GTPBP4, H2AC6, H2AJ, H2AX, H2AZ1, H2BC12, H3-3B, HACL2, HADHA, HAPSTR1, HERPUD1, HES1, HID1, HIF1A, HINFP, HIPK1, HIRA, HM13, HMG20A, HMGA1, HMGB1, HMGN1, HMGN2, HMMR, HNRNPA0, HNRNPC, HNRNPF, HNRNPH3, HNRNPM, HNRNPU, HNRNPUL1, HOOK2, HPCAL1, HSBP1, HSDL1, HSP90AB1, HSP90B1, HSPA4, HSPA5, HSPH1, ICAM5, ID1, IDE, IFNGR2, IK, ILF2, ILF3, IMMT, IMP3, INF2, ING1, INSIG1, INTS13, IPO9, IREB2, ISOC2, ITGAE, ITGB1, ITPKC, JAG1, JKAMP, KARS1, KCNH2, KCNN4, KCTD10, KDM3B, KHDC1, KHDC4, KIAA0319L, KIF2A, KIF2C, KITLG, KLF6, KPNA2, KPNB1, KRR1, KRT15, KRT86, KXD1, LAMC2, LAPTM4A, LAPTM4B, LASP1, LBHD1, LDHA, LDHB, LHPP, LLGL2, LMAN1, LMO2, LRPPRC, LSM8, LYAR, MAP2K7, MAPK1, MAPK3, MAPK6, MAPK8IP3, MARCHF6, MAX, MCM3, MCM7, MCRIP1, MCTP2, MDH2, MEAK7, MED13, MED15, MEGF6, METAP2, METTL13, METTL9, MFN2, MGST3, MICU1, MICU2, MKNK1, MLF2, MLXIP, MMADHC, MMD, MPC1, MPHOSPH10, MPHOSPH6, MPP7, MPV17, MRGBP, MRPL21, MRPL28, MRPL30, MRPL51, MRPL9, MRPS16, MRPS25, MSH6, MSI2, MSTO1, MTCH1, MTHFD1, MTHFD2, MTHFSD, MTRFR, MVD, MVP, MYB, MYBBP1A, MYL12A, MYO5B, MYOF, NACC1, NAP1L4, NBPF1, NCKAP1, NCLN, NCOA3, NDFIP1, NDUFA5, NDUFS3, NDUFV1, NDUFV2, NEDD8, NELFCD, NET1, NFKBIA, NIFK, NIPSNAP2, NME2, NOLC1, NOP10, NOP14, NOP16, NOP53, NOP58, NR1H2, NR2F2, NR4A1, NRDC, NRP1, NSRP1, NSUN2, NT5C2, NUCKS1, NUDT15, NUP107, NUP153, NUP205, NUP214, NUP85, NUP93, OAS3, OGA, OGDHL, OLA1, OSBPL7, OSBPL9, OSGEP, P4HA2, PABPC1, PABPC4, PALD1, PANK3, PARK7, PARP4, PARP6, PCBD2, PDCD6IP, PDIA4, PDPR, PDS5A, PEDS1-UBE2V1, PGGHG, PGS1, PHACTR4, PHB1, PHC2, PIEZO1, PIGL, PIH1D1, PITRM1, PKM, PLAUR, PLCG1, PLEKHH3, PMEPA1, POLD2, POLR2C, POLR2D, POLR2G, PPIE, PPL, PPM1G, PPOX, PPP1R9B, PPP5C, PPWD1, PRAME, PRDM4, PRELID1, PREX1, PRKAB1, PRKACA, PRKACB, PRMT5, PRP4K, PRR14, PRRC2C, PSMA4, PSMA5, PSMC2, PSMC3, PSMC4, PSMD11, PSMD13, PSMD14, PSMD3, PSMD8, PSMG1, PTBP1, PTDSS1, PTGR2, PTPN1, PTPRH, PTPRU, PTTG1, PVR, RAB10, RAB25, RAB3A, RAB5B, RAD51B, RAN, RAP1GAP, RAP1GAP2, RARS1, RASA1, RASA3, RBL2, RBM25, RCC1, RCC2, RFWD3, RGL3, RHPN2, RMND5B, RNASE4, RNF111, RNF130, RNF139, RNF186, RNF187, RNF213, RNH1, RNPEP, RPA1, RPAP1, RPL10A, RPL18, RPL30, RPL31, RPL34, RPL5, RPN1, RPS11, RPS12, RPS2, RPS27L, RPTOR, RSU1, RUFY1, RUVBL2, S100A4, SAE1, SAP30BP, SAR1A, SCAMP3, SCFD1, SEC14L1, SEC24C, SEH1L, SELENOW, SEPHS2, SERBP1, SERP1, SERPINB6, SERPINH1, SERTAD2, SF3A1, SF3A3, SFSWAP, SFXN3, SFXN4, SGTA, SLC16A3, SLC16A5, SLC1A5, SLC25A24, SLC35B1, SLC38A1, SLC38A10, SLC39A11, SLC4A2, SLC68A1, SLC7A6OS, SMAD2, SMAD3, SMARCA4, SMARCA5, SMC3, SMG1, SMIM26, SMURF2, SND1, SNF8, SNRNP200, SNRNP25, SNRNP70, SNRPA, SNRPB, SNRPD1, SPAG9, SPATA2, SPATA20, SPATA2L, SPEN, SQSTM1, SRRM1, SRRM2, SRSF1, SRSF4, SRSF5, SRSF7, SRSF9, SSR1, SSU72, STARD7, STAT3, STIP1, STK11, STN1, STT3A, SUB1, SUCLG1, SUPT4H1, SUPT5H, SVIL, SYMPK, SYNGR2, TACC3, TARS1, TBC1D15, TBC1D16, TBK1, TCF25, TCF7L2, TCOF1, TCP1, TELO2, TGIF1, THADA, THG1L, THOC1, THRAP3, TIAL1, TIMM44, TINAGL1, TIPRL, TJP3, TM2D3, TMBIM6, TMED2, TMEM120B, TMEM14C, TMEM167A, TMEM222, TMEM238, TMEM50A, TMEM94, TMPO, TNFRSF1A, TOMM20, TOMM40, TOR1AIP2, TPD52L2, TPM1, TPP1, TPR, TPRKB, TPX2, TRA2A, TRIM25, TRIM28, TRIM38, TRIP10, TRMT2A, TRUB2, TSC22D1, TSEN15, TSFM, TTC23, TTF2, TTI1, TUBA1C, TUFM, TXNL1, TYMS, U2AF2, UAP1, UBC, UBE2L3, UBTF, UCHL5, UCK2, UNC50, UNG, UPF2, UROD, USP1, USP10, USP8, UTP18, UTP25, VAPA, VASP, VAV1, VDAC1, VEGFA, VIM, VMP1, VPS53, WAC, WDR1, WDR18, WDR4, WDR77, XPNPEP1, XPO1, YARS1, YIF1A, YWHAQ, ZC3HC1, ZMYND8, ZNF121, ZNF217, ZNF354A, ZNF622, ZNF638, ZNF775, ZNF784, ZNF805, ZRANB2
Column: 12868_2018_414_MOESM2_ESM.xls-Table_S1-Targeted_gene
Caption: associated polymorphic variants. At this stage, we employed three ENCODE RNA-Seq datasets for HCT-116, K56**2**  Additional file 2. Contains the Tables S1–S5, as listed below: Table S1. (The identified rSNPs) contains the IDs and information on the totalled regulatory variants identified in the study. Table S2. (The rSNPs that were found associated with cognitive disorders) contains the data on the identified regulatory variants that fell within the − 10,000 to + 10,000 bp window around GWAS-implicated SNPs for analyzed traits related to cognition and cognitive disorders. Table S3. (The list of genes in GeneMANIA query) contains the totalled annotation of the targeted genes and their interactors by GeneMANIA. Table S4. (The interactions within the targeted gene list by GeneMANIA) contains the information on the composite functional gene–gene interactions between the targeted genes and the genes most related to the original targeted list by GeneMANIA. Table S5. (Functional annotation of targeted genes) contains DAVID results for targeted genes and their potential interaction partners by GeneMANIA

Genes (11): ATXN7L2, CDC25B, DDX21, EIF2B5, NRAS, NUCKS1, STT3A, TOMM40, TRIM33, ZNF646, ZNF668
Column: 12868_2018_414_MOESM2_ESM.xls-Table_S2-Gene_ID

Genes (11): CDC25B, CSDE1, DDX21, EIF2B5, NRAS, NUCKS1, PSMA5, SETD1A, STT3A, STX4, TOMM40
Column: 12868_2018_414_MOESM2_ESM.xls-Table_S2-Targeted_gene

Genes (25): AK5, ARHGAP4, BRSK1, BRSK2, CPNE6, DDX21, HJURP, INTS15, ITM2C, NRAS, PCSK7, PIAS1, PLCE1, PSMA4, PSMA5, PSMA7, RNF114, STT3A, STXBP4, TOMM40, TOMM7, TRIM46, TXLNB, TXLNG, UGDH
Column: 12868_2018_414_MOESM2_ESM.xls-Table_S4-Gene_1

Genes (21): AK5, ARHGAP4, BRSK2, CDC25B, CSDE1, DDX21, EIF2B5, HSDL1, INTS15, ITM2C, NRAS, NUCKS1, PSMA4, PSMA5, RAB25, RNF114, SETD1A, STT3A, STX4, TOMM40, TXLNG
Column: 12868_2018_414_MOESM2_ESM.xls-Table_S4-Gene_2

Paper: PMC5998904
